Source: Rummagene, which extracts columns of genes from supplementary tables. Genes are given as human symbols even where the study used another organism, and not in the table's order.

Genes (35): ALG1, BRSK1, C3orf70, CDK15, CREB5, DGKA, FAM50B, FDXR, FLT4, HBEGF, IER3, IL11, INTU, KBTBD4, LIMD2, LRRC17, MAEA, MYBBP1A, NDRG4, NEFH, NELFA, NUDT3, PDCD2L, PDZD11, PLEKHJ1, PPP3CB, PRMT5, QPRT, RFX5, RIOX1, RNF181, ROGDI, SDSL, TRIM55, TTLL4
Column: jci-134-163648-s105.xlsx-Fig1_I-PN_only; jci-134-163648-s105.xlsx-Fig1_I-Unnamed_11

Genes (592): AAGAB, AAMP, AARS2, AASDH, AATF, ABCD3, ACBD7, ACD, ACER3, ACP1, AGFG2, ALG6, AMZ2, ANAPC4, ANGEL2, ANKFY1, ANKRD16, ANKRD26, ANKRD27, ANKRD39, AP2A1, AP2A2, AP3B2, AP4S1, API5, APMAP, ARB2A, ARHGAP19, ARHGAP22, ARIH1, ARL10, ARL6IP1, ARMCX2, ARRB2, ASMTL, ATAD3B, ATP1B2, ATP5MC3, ATRIP, AXL, BARD1, BCS1L, BEX4, BEX5, BMERB1, BRI3BP, BRIP1, C14orf93, C15orf40, C8orf76, C8orf88, CAD, CAMK1, CAMK2N2, CBFB, CBR4, CBX1, CBX2, CCDC138, CCDC152, CCNQ, CCT3, CCT6A, CD2BP2, CDAN1, CDC25A, CDC42EP4, CEBPZ, CENATAC, CENPI, CEP164, CEP20, CEP290, CEP41, CEP68, CERS6, CHMP1A, CHP1, CHRNA10, CHRNA5, CHTOP, CKLF, CKS2, CLCN3, CLIP2, CLN5, CLNS1A, CMAS, CNNM4, COASY, COG4, COPS9, COX6A1, CPA4, CPD, CPS1, CPSF3, CPSF7, CRAT, CROCC, CSNK2A3, CSTF1, CSTF2T, CTCF, CTNNAL1, CTNNBIP1, CTSV, CWF19L2, CXXC1, DACT3, DAXX, DBR1, DCAF13, DCAF16, DCBLD2, DDIAS, DDX20, DENR, DEPDC1B, DGKQ, DGUOK, DHX34, DHX40, DHX57, DIRAS3, DLX3, DMAP1, DNA2, DOP1B, DPF1, DPH5, DPYSL3, DPYSL4, DSCC1, DTX3, DZIP1, ECT2, EDC3, EEF1AKMT1, EFNB2, EIF4A3, ELAC1, ELK3, EMG1, ENTPD5, ERCC6L, ESS2, ETFDH, EXOSC10, FAHD2A, FAM111A, FAM149B1, FAM151B, FAM161A, FAM193A, FAM222A, FAM89B, FBXO21, FBXO22, FBXO45, FCF1, FEZ1, FH, FIBP, FLAD1, FN3KRP, FNBP1, FOXO3B, FSD1, FZD3, GABBR1, GAK, GDAP1, GEMIN5, GET1, GFPT2, GGCT, GGH, GLCE, GLO1, GLRX5, GNAI3, GNG4, GNPAT, GOT2, GPALPP1, GPAM, GPATCH11, GPHN, GPN3, GPR3, GPRIN1, GSTP1, GTF3C5, H2AC11, H3-3B, HACL1, HAT1, HAUS5, HEATR1, HEYL, HHEX, HIF1AN, HIRIP3, HMG20B, HMGN1, HMOX2, HNRNPA3, HSPA12A, ICE1, ICE2, IDH3B, IFRD2, IFT172, IFT46, IFT88, IGHMBP2, IL17RD, ILF2, ILKAP, IMPDH2, INA, INKA2, INTS13, INTS7, IP6K2, IPO7, IRF3, ITGB3BP, KAT8, KBTBD8, KCNC1, KDM2B, KHDRBS3, KIF18B, KIF2C, KIF3A, KLHL8, KNOP1, KXD1, L3MBTL2, LAGE3, LARS2, LASP1NB, LEF1, LETMD1, LGALS1, LIAS, LIN54, LIN7C, LOXL2, LPCAT1, LRPPRC, LRR1, LRRC69, LSM2, LTA4H, LYPLAL1, LYRM7, MAD2L2, MAN1A1, MAP10, MARCKSL1, MARK3, MBD4, MCL1, MCM2, MED24, MED26, MEN1, MERTK, METTL14, METTL16, MFSD2B, MICU2, MIDN, MIEF1, MINPP1, MIS18A, MPP2, MRPL22, MRPL27, MRPL45, MRPL51, MRPS10, MRPS2, MRPS22, MRPS26, MRPS27, MRPS33, MRTO4, MSH5, MT1F, MT1G, MTCH1, MTERF3, MTHFSD, MTM1, MTRES1, MYBL1, MYLIP, NAA38, NARF, NAXE, NBPF1, NCBP2, NCKIPSD, NDE1, NDUFB8, NECTIN1, NEDD1, NENF, NGDN, NHEJ1, NIPSNAP2, NKRF, NMT2, NOB1, NOL11, NOPCHAP1, NOSIP, NR2C2AP, NRIP3, NSUN6, NT5DC2, NUBP2, NUP155, NUP205, NUP214, NUP50, NUP62, OGFOD3, ORAI1, OTULIN, PABIR1, PABIR2, PABPC1L, PAK1, PAQR3, PARPBP, PASK, PAXIP1, PCNP, PDRG1, PDSS2, PELP1, PGAM5, PGM2L1, PHKG2, PHPT1, PHTF2, PI4K2B, PIGF, PIM2, PIN4, PITRM1, PLCB3, PLD2, PLEKHG3, PLGRKT, PLK4, PMM1, PNRC2, POLB, POLD3, POLN, POLR3E, POLR3K, POP5, PPID, PPIE, PPIH, PPP1R13B, PRAF2, PRIMPOL, PRKD2, PRKD3, PRPF19, PRPF4, PRPF6, PTBP1, PTMA, PTPRN, RAB35, RAB3IP, RAB8B, RAD18, RAD51AP1, RAD54B, RALGAPB, RAN, RANGAP1, RAP2B, RBBP6, RBM14, RBM15, RBMX2, RBSN, RCC1, RETREG2, RFWD3, RGS10, RGS17, RHBDD1, RMI1, RNASEH2B, RNF114, RNF34, RNF40, ROBO1, RPA2, RPAP1, RPL36, RPL39L, RPL7A, RPL8, RPP40, RPS2, RPS20, RPS5, RPS6KA1, RPSA, RPUSD1, RPUSD3, RSAD1, RSKR, RUSC1, RUVBL1, S1PR3, SACK1D, SAP130, SAP30L, SCML2, SDR39U1, SEMA4C, SERTAD1, SESN2, SETD1A, SF3A1, SF3B2, SH3BGRL3, SIN3A, SLC18B1, SLC22A17, SLC25A17, SLC25A28, SLC25A39, SLC35E4, SLC5A3, SLX4IP, SMG9, SMIM29, SMS, SNAPC4, SNAPIN, SNRPB, SNRPC, SNRPD2, SNTB2, SPAG16, SPAG7, SPATA33, SPDL1, SPG7, SPOP, SPTLC3, SRD5A3, SRM, SRPK1, STAMBP, STIL, STRADA, STX1A, STXBP1, SUFU, SYN1, SYNM, SZRD1, TAB1, TAF1C, TAF3, TAF6, TAMM41, TAS2R4, TCF3, TCTN3, TDP1, TECPR2, TEDC2, TEX30, THAP3, THOC5, THYN1, TIPIN, TKFC, TLN2, TMBIM6, TMED8, TMEM106C, TMEM107, TMEM143, TMEM14B, TMEM18, TMEM203, TMEM234, TMEM237, TMEM258, TMEM79, TMEM91, TNFRSF10B, TNIP2, TOMM22, TOMM34, TOP1MT, TOR1B, TOR3A, TRIM9, TRMT112, TRMU, TRO, TSLIG3B, TSPAN6, TSPYL1, TSR2, TTC31, TTL, TTLL12, TUBG2, TUBGCP5, TXNDC17, UBA2, UBA6, UBAC1, UBE2L3, UBE4A, UBL7, UBLCP1, UBXN7, UCK1, UNC119, UNC119B, UQCC2, UQCRH, USB1, USP22, USP49, VEGFA, VGF, VKORC1, VOPP1, VPS45, VRK3, WDR6, WDR90, WFS1, WRAP53, XPC, XPO1, XPO5, XRCC6, ZBTB11, ZBTB21, ZC3H14, ZC3H8, ZDHHC22, ZDHHC24, ZDHHC6, ZFP62, ZFP69B, ZFP90, ZHX1-C8orf76, ZMIZ2, ZMYM1, ZNF184, ZNF207, ZNF346, ZNF420, ZNF473, ZNF492, ZNF507, ZNF511, ZNF560, ZNF675, ZNF678, ZNF692, ZNF695, ZNF71, ZNF718, ZNF74, ZNF775, ZSCAN2, ZSCAN23
Column: jci-134-163648-s105.xlsx-Fig1_I-NAM_PN_only

Genes (589): AAGAB, AAMP, AARS2, AASDH, AATF, ABCD3, ACBD7, ACD, ACER3, ACP1, AGFG2, ALG6, AMZ2, ANAPC4, ANGEL2, ANKFY1, ANKRD16, ANKRD26, ANKRD27, ANKRD39, AP2A1, AP2A2, AP3B2, AP4S1, API5, APMAP, ARB2A, ARHGAP19, ARHGAP22, ARIH1, ARL10, ARL6IP1, ARMCX2, ARRB2, ASMTL, ATAD3B, ATP1B2, ATP5MC3, AXL, BARD1, BCS1L, BEX4, BEX5, BMERB1, BRI3BP, BRIP1, C14orf93, C15orf40, C8orf76, C8orf88, CAD, CAMK1, CAMK2N2, CBFB, CBR4, CBX1, CBX2, CCDC138, CCDC152, CCNQ, CCT3, CCT6A, CD2BP2, CDAN1, CDC25A, CDC42EP4, CEBPZ, CENATAC, CENPI, CEP164, CEP20, CEP290, CEP41, CEP68, CERS6, CHMP1A, CHP1, CHRNA10, CHRNA5, CHTOP, CKLF, CKS2, CLCN3, CLIP2, CLN5, CLNS1A, CMAS, CNNM4, COASY, COG4, COPS9, COX6A1, CPA4, CPD, CPS1, CPSF3, CPSF7, CRAT, CROCC, CSNK2A3, CSTF1, CSTF2T, CTCF, CTNNAL1, CTNNBIP1, CTSV, CWF19L2, CXXC1, DACT3, DBR1, DCAF13, DCAF16, DCBLD2, DDIAS, DDX20, DENR, DEPDC1B, DGKQ, DGUOK, DHX34, DHX40, DHX57, DIRAS3, DLX3, DMAP1, DNA2, DOP1B, DPF1, DPH5, DPYSL3, DPYSL4, DSCC1, DTX3, DZIP1, ECT2, EDC3, EEF1AKMT1, EFNB2, EIF4A3, ELAC1, ELK3, EMG1, ENTPD5, ERCC6L, ESS2, ETFDH, EXOSC10, FAHD2A, FAM111A, FAM149B1, FAM151B, FAM161A, FAM193A, FAM222A, FAM89B, FBXO21, FBXO22, FBXO45, FCF1, FH, FIBP, FLAD1, FN3KRP, FNBP1, FOXO3B, FSD1, FZD3, GABBR1, GAK, GDAP1, GEMIN5, GET1, GFPT2, GGCT, GGH, GLCE, GLO1, GLRX5, GNAI3, GNG4, GNPAT, GOT2, GPALPP1, GPAM, GPATCH11, GPHN, GPN3, GPR3, GPRIN1, GSTP1, GTF3C5, H2AC11, H3-3B, HACL1, HAT1, HAUS5, HEATR1, HEYL, HHEX, HIF1AN, HIRIP3, HMG20B, HMGN1, HMOX2, HNRNPA3, HSPA12A, ICE1, ICE2, IDH3B, IFRD2, IFT172, IFT46, IFT88, IGHMBP2, IL17RD, ILF2, ILKAP, IMPDH2, INA, INKA2, INTS13, INTS7, IP6K2, IPO7, IRF3, ITGB3BP, KAT8, KBTBD8, KCNC1, KDM2B, KHDRBS3, KIF18B, KIF2C, KIF3A, KLHL8, KNOP1, KXD1, L3MBTL2, LAGE3, LARS2, LASP1NB, LEF1, LETMD1, LGALS1, LIAS, LIN54, LIN7C, LOXL2, LPCAT1, LRPPRC, LRR1, LRRC69, LSM2, LTA4H, LYPLAL1, LYRM7, MAD2L2, MAN1A1, MAP10, MARCKSL1, MARK3, MBD4, MCL1, MCM2, MED24, MED26, MEN1, MERTK, METTL14, METTL16, MFSD2B, MICU2, MIDN, MIEF1, MINPP1, MIS18A, MPP2, MRPL22, MRPL27, MRPL45, MRPL51, MRPS10, MRPS2, MRPS22, MRPS26, MRPS27, MRPS33, MRTO4, MSH5, MT1F, MT1G, MTCH1, MTERF3, MTHFSD, MTM1, MTRES1, MYBL1, MYLIP, NAA38, NARF, NAXE, NBPF1, NCBP2, NCKIPSD, NDE1, NDUFB8, NECTIN1, NEDD1, NENF, NGDN, NHEJ1, NIPSNAP2, NKRF, NMT2, NOB1, NOL11, NOPCHAP1, NOSIP, NR2C2AP, NRIP3, NSUN6, NT5DC2, NUBP2, NUP155, NUP205, NUP214, NUP50, NUP62, OGFOD3, ORAI1, OTULIN, PABIR1, PABIR2, PABPC1L, PAK1, PAQR3, PARPBP, PASK, PAXIP1, PCNP, PDRG1, PDSS2, PELP1, PGAM5, PGM2L1, PHKG2, PHPT1, PHTF2, PI4K2B, PIGF, PIM2, PIN4, PITRM1, PLCB3, PLD2, PLEKHG3, PLGRKT, PLK4, PMM1, PNRC2, POLB, POLD3, POLN, POLR3E, POLR3K, POP5, PPID, PPIE, PPIH, PPP1R13B, PRAF2, PRIMPOL, PRKD2, PRKD3, PRPF19, PRPF4, PRPF6, PTBP1, PTMA, PTPRN, RAB35, RAB3IP, RAB8B, RAD18, RAD51AP1, RAD54B, RALGAPB, RAN, RANGAP1, RAP2B, RBBP6, RBM14, RBM15, RBMX2, RBSN, RCC1, RETREG2, RFWD3, RGS10, RGS17, RHBDD1, RMI1, RNASEH2B, RNF114, RNF34, RNF40, ROBO1, RPA2, RPAP1, RPL36, RPL39L, RPL7A, RPL8, RPP40, RPS2, RPS20, RPS5, RPS6KA1, RPSA, RPUSD1, RPUSD3, RSAD1, RSKR, RUSC1, RUVBL1, S1PR3, SACK1D, SAP130, SAP30L, SCML2, SDR39U1, SEMA4C, SERTAD1, SESN2, SETD1A, SF3A1, SF3B2, SH3BGRL3, SIN3A, SLC18B1, SLC22A17, SLC25A17, SLC25A28, SLC25A39, SLC35E4, SLC5A3, SLX4IP, SMG9, SMIM29, SMIM40, SMS, SNAPC4, SNAPIN, SNRPB, SNRPC, SNRPD2, SNTB2, SPAG16, SPAG7, SPATA33, SPDL1, SPOP, SPTLC3, SRD5A3, SRM, SRPK1, STAMBP, STIL, STRADA, STX1A, STXBP1, SUFU, SYN1, SYNM, SZRD1, TAB1, TAF1C, TAF3, TAF6, TAMM41, TAS2R4, TCF3, TCTN3, TDP1, TECPR2, TEDC2, TEX30, THAP3, THOC5, THYN1, TIPIN, TKFC, TLN2, TMBIM6, TMED8, TMEM106C, TMEM107, TMEM143, TMEM14B, TMEM18, TMEM203, TMEM234, TMEM237, TMEM258, TMEM79, TMEM91, TNFRSF10B, TNIP2, TOMM22, TOMM34, TOP1MT, TOR1B, TOR3A, TRIM9, TRMT112, TRMU, TRO, TSLIG3B, TSPAN6, TSPYL1, TSR2, TTC31, TTL, TTLL12, TUBG2, TUBGCP5, TXNDC17, UBA2, UBA6, UBAC1, UBE2L3, UBE4A, UBL7, UBLCP1, UBXN7, UCK1, UNC119, UNC119B, UQCC2, UQCRH, USB1, USP22, USP49, VEGFA, VGF, VKORC1, VOPP1, VPS45, VRK3, WDR6, WDR90, WFS1, WRAP53, XPC, XPO1, XPO5, XRCC6, ZBTB11, ZBTB21, ZC3H14, ZC3H8, ZDHHC22, ZDHHC24, ZDHHC6, ZFP62, ZFP69B, ZFP90, ZHX1-C8orf76, ZMIZ2, ZMYM1, ZNF184, ZNF207, ZNF346, ZNF420, ZNF473, ZNF492, ZNF507, ZNF511, ZNF560, ZNF675, ZNF678, ZNF692, ZNF695, ZNF71, ZNF718, ZNF74, ZNF775, ZSCAN2, ZSCAN23
Column: jci-134-163648-s105.xlsx-Fig1_I-Unnamed_20

Genes (27): ADAT1, BEX1, CARD10, CASC3, CFAP68, CLPB, COX19, CYFIP2, DDB2, EHD1, EMC6, ERMARD, FAM162A, GDPD3, MAPRE2, MRPL30, MRPL42, NABP2, PIAS1, PIK3CD, POLE4, SLC38A3, SURF6, THNSL1, TMEM35A, TRMT1L, ZMAT2
Column: jci-134-163648-s105.xlsx-Fig1_I-Intersection_PN_and_NAM_PN; jci-134-163648-s105.xlsx-Fig1_I-Unnamed_42

Genes (797): AASS, ACYP1, ADAMTS15, ADISSP, AFDN, AFG3L2, AGO1, AHCTF1, AKR7A2, ALDH7A1, ANAPC11, ANKRD49, ANLN, AP1M1, AP1S2, AP3M2, APLP1, APLP2, AQR, AR, ARHGAP11A, ARHGAP33, ARHGEF26, ARL2, ARL6IP6, ARMC1, ARRDC3, ASF1B, ASPM, ASRGL1, ATAD2, ATAD5, ATF4, ATG4C, ATP11A, ATP5MC2, AUNIP, AURKA, AURKB, B3GNT5, BAZ1B, BBS7, BCL2L12, BIRC5, BLM, BLMH, BNC2, BRCA1, BRCA2, BRD2, BRD4, BRD8, BRD9, BRICD5, BTG3, BUB1, BUB1B, BUB3, C18orf54, C19orf25, C1orf35, C21orf58, C4orf46, CADM1, CALM3, CAMLG, CAMSAP1, CANT1, CAPN2, CARHSP1, CASP2, CASP8AP2, CBX5, CBY1, CCDC14, CCDC150, CCDC167, CCDC18, CCDC34, CCDC77, CCNA2, CCNB1, CCNB2, CCND3, CCNE1, CCNE2, CCNF, CCNG1, CCNI, CCP110, CD320, CD44, CD59, CD63, CD82, CDC20, CDC25C, CDC45, CDC5L, CDC6, CDC7, CDCA2, CDCA3, CDCA4, CDCA5, CDCA7, CDCA7L, CDCA8, CDK1, CDK10, CDK2, CDKN3, CDT1, CEND1, CENPE, CENPF, CENPH, CENPK, CENPM, CENPN, CENPO, CENPQ, CENPU, CENPX, CEP128, CEP15, CEP152, CEP19, CEP192, CEP250, CEP295, CEP55, CEP57, CEP57L1, CEP78, CEP85, CETN3, CFDP1, CFL1, CHAF1A, CHAF1B, CHAMP1, CHEK1, CHERP, CHKA, CHTF18, CIP2A, CIT, CKAP2, CKAP2L, CKAP5, CKS1B, CLK2, CLSPN, CMSS1, CNFN, CNNM3, CNOT1, CNTLN, CNTRL, COMMD4, COX7C, CPAP, CPNE3, CPSF6, CREBZF, CRNKL1, CRYZL1, CS, CSE1L, CSKMT, CSPP1, CTNNBL1, CTPS1, DAG1, DARS1, DARS2, DCAF7, DCTN2, DCTN3, DCTPP1, DCXR, DDX39A, DDX46, DDX49, DDX50, DELE1, DEPDC1, DEPDC5, DGCR8, DHFR, DHODH, DHX15, DHX9, DIAPH3, DIP2A, DLGAP5, DMAC2, DNAJB1, DNAJC11, DNAJC9, DNMT1, DONSON, DPM2, DSN1, DTL, DTYMK, DUSP6, DUT, DYNLL2, DZIP3, E2F1, E2F2, EDRF1, EEF1D, EGR1, EID1, EIF2B2, ELAC2, ELOF1, ELOVL4, ELP6, EME1, EMSY, ENSA, ENY2, EP400, EPB41L5, EPM2AIP1, EPOP, ERCC6L2, ERP29, ESCO2, ETV5, EWSR1, EXO1, EXOSC2, EXOSC8, EZH2, FAM111B, FAM133B, FAM234A, FANCA, FANCB, FANCD2, FANCG, FANCI, FANCL, FANCM, FARP2, FBF1, FBL, FBXO31, FBXO5, FEN1, FGFR1, FGFR4, FIGNL1, FIRRM, FKBP4, FOCAD, FOXM1, FOXO3, FOXRED2, FRG1, FUBP1, FUS, G2E3, G3BP1, GAS2L3, GBA2, GDF11, GEMIN4, GEN1, GFOD2, GINS1, GINS2, GINS3, GINS4, GLE1, GMNN, GMPS, GOLM1, GPAT4, GPATCH2L, GPM6B, GPS2, GRK6, GTF3C4, GTPBP3, GTSE1, GUSB, GXYLT1, H2AZ1, H2AZ2, H2BC5, HACD3, HAUS3, HAUS6, HAUS7, HAUS8, HCFC1R1, HDAC1, HDAC3, HDHD2, HELLS, HIC2, HIP1, HLTF, HMGA1, HMGB1, HMGB2, HMMR, HNRNPA1, HNRNPA2B1, HNRNPC, HNRNPH1, HNRNPL, HNRNPM, HPCAL1, HPRT1, HPS3, HSP90AA1, HSP90AB1, HSPA4L, HSPD1, ID4, IER5, IFT56, ILF3, IMMT, INCENP, ING1, ING5, INTS8, IPO9, IQGAP3, ISCA2, ITFG2, JPT2, KAT6A, KAT7, KIAA0586, KIAA1958, KIF11, KIF14, KIF15, KIF18A, KIF20B, KIF22, KIF23, KIF4A, KIF5C, KLHDC4, KMT5C, KNL1, KNSTRN, KPNA2, KPNB1, KRABD4, LAS1L, LBR, LDHB, LIG1, LMNB2, LONP2, LRPAP1, LRRC20, LRRCC1, LSG1, LSM3, LSM5, LSM8, LUC7L, LUC7L3, LYRM9, MACROH2A1, MAD2L1, MAP2K3, MAPK8IP1, MAPT, MCM10, MCM3, MCM4, MCM5, MCM6, MCM7, MCM8, MDC1, MEA1, MED1, MED31, MELK, MESD, METAP1, MFAP1, MGME1, MIS18BP1, MKI67, MMS22L, MNS1, MPHOSPH9, MPP1, MRE11, MRNIP, MRPL11, MRPL24, MRPS21, MSH2, MSH3, MSH6, MT1E, MT2A, MTF2, MTFP1, MTHFD1, MXD3, MYBL2, MYCBP, MYH10, NAE1, NASP, NAV2, NCAPD2, NCAPD3, NCAPG, NCAPG2, NCAPH, NDC1, NDC80, NDUFA2, NDUFA6, NEIL3, NEK2, NEK4, NEK9, NELFB, NET1, NETO2, NHERF1, NIF3L1, NLGN2, NMD3, NONO, NOP58, NPAT, NPM1, NPRL2, NPTX2, NRDE2, NRGN, NRM, NSD2, NSL1, NSMCE4A, NUCKS1, NUCLEOLIN, NUDC, NUDCD3, NUDT1, NUDT10, NUDT11, NUDT12, NUDT21, NUF2, NUP107, NUP133, NUP188, NXF1, NXN, OBI1, ODC1, ODF2, OGA, OIP5, OLA1, ORC3, ORC6, OSBPL6, OTUD3, PA2G4, PABIR3, PAG1, PAICS, PAQR8, PARN, PARP2, PAXBP1, PBK, PCBP3, PCF11, PCLAF, PCNA, PCNT, PDCD7, PDK3, PDS5B, PDZD8, PES1, PEX1, PEX11B, PGP, PHACTR4, PHC2, PHF19, PHF6, PHIP, PIAS3, PIF1, PIGM, PIGX, PIH1D1, PKMYT1, PKNOX2, PLA2G15, PLEKHH2, PLK1, PLRG1, PMAIP1, PNKP, POC1A, POLE, POLE3, POLG, POLQ, POLR1E, POLR2D, POLR2H, POLR2L, POLR3A, POMGNT2, POMK, POP7, PPDPF, PPM1G, PPP1CC, PPP1R8, PPP6R3, PRC1, PREP, PRIM1, PRKAR2B, PRPS2, PRPSAP1, PRR11, PRTG, PSIP1, PSMC3IP, PSMC5, PSRC1, PTGES3, PTPRU, PTTG1, PYGO2, QSOX2, RAB11B, RAD51, RAD54L, RAD9A, RAE1, RANGRF, RBBP7, RBIS, RBL1, RBM10, RBM22, RBM26, RBM4, RBM48, RBM8A, RBMX, RCCD1, RDH5, RECQL4, REEP4, RFC1, RFC2, RFC3, RFC4, RFC5, RHBDF1, RHNO1, RIF1, RMI2, RNASEH2A, RNASEH2C, RNF144A, RNF168, RNF20, RNF26, RPA1, RPA3, RPF1, RPL22L1, RRM1, RRM2, RRP36, RSRC1, RTF1, RTL8A, RUMY4, RUVBL2, SAAL1, SAE1, SAPCD2, SARM1, SASS6, SBNO1, SEPTIN1, SF3B3, SFMBT1, SFPQ, SGO1, SH2B3, SH3GL1, SHCBP1, SIGMAR1, SIVA1, SIX1, SKA1, SKA2, SKA3, SLC20A1, SLC25A29, SLC25A44, SLC25A5, SLC26A6, SLC2A8, SLC30A3, SLC7A6OS, SLF1, SLF2, SMAD5, SMARCE1, SMC1A, SMC2, SMC3, SMC4, SMCHD1, SMG1, SMIM3, SNED1, SNRNP200, SNRNP25, SNRNP48, SNRPA, SNRPD1, SNRPE, SNX1, SOD1, SOX13, SP4, SPA17, SPAG5, SPC24, SPC25, SPIN1, SPSB4, SRRM2, SRRT, SRSF10, SSRP1, STARD9, STK35, STK4, STMN1, STMN3, STX17, SUGP2, SUMO2, SUPT16H, SUV39H1, SUZ12, SVIP, SYNE2, TACC3, TAF2, TAF4, TATDN2, TBCD, TCERG1, TCF19, TCOF1, TCP1, TFAM, TFDP1, TFPI, TGOLN2, THEM6, THOC2, THOP1, TIA1, TICRR, TIMELESS, TIMM21, TIPE1, TK1, TMEFF2, TMEM131L, TMEM177, TMEM179, TMEM39B, TMEM41A, TMEM51, TMPO, TMSB15A, TMT1B, TOP2A, TOP3A, TOPBP1, TOR1AIP2, TPGS2, TPI1, TPR, TPRKB, TPX2, TRA2B, TRAF2, TRAIP, TRAP1, TRIM28, TRIM33, TRIM4, TRIM66, TRIM68, TROAP, TSPAN5, TTC19, TTC21B, TTF1, TTI1, TTK, TTLL5, TUBB4B, TUBG1, TYMS, UBB, UBE2C, UBE2I, UBE2O, UBE2T, UBE2V2, UBR7, UFD1, UHRF2, UNC45A, UNG, UPF3B, USP1, USP11, USP28, USP31, USP37, VHL, VPS35, VPS4A, VRK1, WBP11, WDCP, WDHD1, WDR54, WDR62, WDR73, WDR76, WDR82, WNK3, WWC3, XPO7, XRCC1, XRCC2, XRCC3, XRCC5, XTBD1, YEATS2, YEATS4, YLPM1, YPEL1, ZBTB44, ZC3H6, ZCCHC2, ZDHHC14, ZGRF1, ZNF141, ZNF175, ZNF22, ZNF292, ZNF300, ZNF318, ZNF354C, ZNF43, ZNF445, ZNF518A, ZNF519, ZNF638, ZNF730, ZNF92, ZWINT
Column: jci-134-163648-s105.xlsx-Fig1_I-Intersection_NAM_and_NAM_PN

Genes (799): AASS, ACYP1, ADAMTS15, ADISSP, AFDN, AFG3L2, AGO1, AHCTF1, AKR7A2, ALDH7A1, ANAPC11, ANKRD49, ANLN, AP1M1, AP1S2, AP3M2, APLP1, APLP2, AQR, AR, ARHGAP11A, ARHGAP33, ARHGEF26, ARL2, ARL6IP6, ARMC1, ARRDC3, ASF1B, ASPM, ASRGL1, ATAD2, ATAD5, ATF4, ATG4C, ATP11A, ATP5MC2, AUNIP, AURKA, AURKB, B3GNT5, BAZ1B, BBS7, BCL2L12, BIRC5, BLM, BLMH, BNC2, BRCA1, BRCA2, BRD2, BRD4, BRD8, BRD9, BRICD5, BTG3, BUB1, BUB1B, BUB3, C18orf54, C19orf25, C1orf35, C21orf58, C4orf46, CADM1, CALM3, CAMLG, CAMSAP1, CANT1, CAPN2, CARHSP1, CASP2, CASP8AP2, CBX5, CBY1, CCDC14, CCDC150, CCDC167, CCDC18, CCDC34, CCDC77, CCNA2, CCNB1, CCNB2, CCND3, CCNE1, CCNE2, CCNF, CCNG1, CCNI, CCP110, CD320, CD44, CD59, CD63, CD82, CDC20, CDC25C, CDC45, CDC5L, CDC6, CDC7, CDCA2, CDCA3, CDCA4, CDCA5, CDCA7, CDCA7L, CDCA8, CDK1, CDK10, CDK2, CDKN3, CDT1, CEND1, CENPE, CENPF, CENPH, CENPK, CENPM, CENPN, CENPO, CENPQ, CENPU, CENPX, CEP128, CEP15, CEP152, CEP19, CEP192, CEP250, CEP295, CEP55, CEP57, CEP57L1, CEP78, CEP85, CETN3, CFDP1, CFL1, CHAF1A, CHAF1B, CHAMP1, CHEK1, CHERP, CHKA, CHTF18, CIP2A, CIT, CKAP2, CKAP2L, CKAP5, CKS1B, CLK2, CLSPN, CMSS1, CNFN, CNNM3, CNOT1, CNTLN, CNTRL, COMMD4, COX7C, CPAP, CPNE3, CPSF6, CREBZF, CRNKL1, CRYZL1, CS, CSE1L, CSKMT, CSPP1, CTNNBL1, CTPS1, DAG1, DARS1, DARS2, DCAF7, DCTN2, DCTN3, DCTPP1, DCXR, DDX39A, DDX46, DDX49, DDX50, DELE1, DEPDC1, DEPDC5, DGCR8, DHFR, DHODH, DHX15, DHX9, DIAPH3, DIP2A, DLGAP5, DMAC2, DNAJB1, DNAJC11, DNAJC9, DNMT1, DONSON, DPM2, DSN1, DTL, DTYMK, DUSP6, DUT, DYNLL2, DZIP3, E2F1, E2F2, EDRF1, EEF1D, EGR1, EID1, EIF2B2, ELAC2, ELOF1, ELOVL4, ELP6, EME1, EMSY, ENSA, ENY2, EP400, EPB41L5, EPM2AIP1, EPOP, ERCC6L2, ERP29, ESCO2, ETV5, EWSR1, EXO1, EXOSC2, EXOSC8, EZH2, FAM111B, FAM133B, FAM234A, FANCA, FANCB, FANCD2, FANCG, FANCI, FANCL, FANCM, FARP2, FBF1, FBL, FBXO31, FBXO5, FEN1, FGFR1, FGFR4, FIGNL1, FIRRM, FKBP4, FOCAD, FOXM1, FOXO3, FOXRED2, FRG1, FUBP1, FUS, G2E3, G3BP1, GAS2L3, GBA2, GDF11, GEMIN4, GEN1, GFOD2, GINS1, GINS2, GINS3, GINS4, GLE1, GMNN, GMPS, GOLM1, GPAT4, GPATCH2L, GPM6B, GPS2, GRK6, GTF3C4, GTPBP3, GTSE1, GUSB, GXYLT1, H2AZ1, H2AZ2, H2BC5, HACD3, HAUS3, HAUS6, HAUS7, HAUS8, HCFC1R1, HDAC1, HDAC3, HDHD2, HELLS, HIC2, HIP1, HLTF, HMGA1, HMGB1, HMGB2, HMMR, HNRNPA1, HNRNPA2B1, HNRNPC, HNRNPH1, HNRNPL, HNRNPM, HPCAL1, HPRT1, HPS3, HSP90AA1, HSP90AB1, HSPA4L, HSPD1, ID4, IER5, IFT56, ILF3, IMMT, INCENP, ING1, ING5, INTS8, IPO9, IQGAP3, ISCA2, ITFG2, JPT2, KAT6A, KAT7, KIAA0586, KIAA1958, KIF11, KIF14, KIF15, KIF18A, KIF20B, KIF22, KIF23, KIF4A, KIF5C, KLHDC4, KMT5C, KNL1, KNSTRN, KPNA2, KPNB1, KRABD4, LAS1L, LBR, LDHB, LIG1, LMNB2, LONP2, LRPAP1, LRRC20, LRRCC1, LSG1, LSM3, LSM5, LSM8, LUC7L, LUC7L3, LYRM9, MACROH2A1, MAD2L1, MAP2K3, MAPK8IP1, MAPT, MCM10, MCM3, MCM4, MCM5, MCM6, MCM7, MCM8, MDC1, MEA1, MED1, MED31, MELK, MESD, METAP1, MFAP1, MGME1, MIS18BP1, MKI67, MMS22L, MNS1, MPHOSPH9, MPP1, MRE11, MRNIP, MRPL11, MRPL24, MRPS21, MSH2, MSH3, MSH6, MT-ND6, MT1E, MT2A, MTF2, MTFP1, MTHFD1, MXD3, MYBL2, MYCBP, MYH10, NAE1, NASP, NAV2, NCAPD2, NCAPD3, NCAPG, NCAPG2, NCAPH, NDC1, NDC80, NDUFA2, NDUFA6, NEIL3, NEK2, NEK4, NEK9, NELFB, NET1, NETO2, NHERF1, NIF3L1, NLGN2, NMD3, NONO, NOP58, NPAT, NPM1, NPRL2, NPTX2, NRDE2, NRGN, NRM, NSD2, NSL1, NSMCE4A, NUCKS1, NUCLEOLIN, NUDC, NUDCD3, NUDT1, NUDT10, NUDT11, NUDT12, NUDT21, NUF2, NUP107, NUP133, NUP188, NXF1, NXN, OBI1, ODC1, ODF2, OGA, OIP5, OLA1, ORC3, ORC6, OSBPL6, OTUD3, PA2G4, PABIR3, PAG1, PAICS, PAQR8, PARN, PARP2, PAXBP1, PBK, PCBP3, PCF11, PCLAF, PCNA, PCNT, PDCD7, PDK3, PDS5B, PDZD8, PES1, PEX1, PEX11B, PGP, PHACTR4, PHC2, PHF19, PHF6, PHIP, PHOSPHO2-KLHL23, PIAS3, PIF1, PIGM, PIGX, PIH1D1, PKMYT1, PKNOX2, PLA2G15, PLEKHH2, PLK1, PLRG1, PMAIP1, PNKP, POC1A, POLE, POLE3, POLG, POLQ, POLR1E, POLR2D, POLR2H, POLR2L, POLR3A, POMGNT2, POMK, POP7, PPDPF, PPM1G, PPP1CC, PPP1R8, PPP6R3, PRC1, PREP, PRIM1, PRKAR2B, PRPS2, PRPSAP1, PRR11, PRTG, PSIP1, PSMC3IP, PSMC5, PSRC1, PTGES3, PTPRU, PTTG1, PYGO2, QSOX2, RAB11B, RAD51, RAD54L, RAD9A, RAE1, RANGRF, RBBP7, RBIS, RBL1, RBM10, RBM22, RBM26, RBM4, RBM48, RBM8A, RBMX, RCCD1, RDH5, RECQL4, REEP4, RFC1, RFC2, RFC3, RFC4, RFC5, RHBDF1, RHNO1, RIF1, RMI2, RNASEH2A, RNASEH2C, RNF144A, RNF168, RNF20, RNF26, RPA1, RPA3, RPF1, RPL22L1, RRM1, RRM2, RRP36, RSRC1, RTF1, RTL8A, RUMY4, RUVBL2, SAAL1, SAE1, SAPCD2, SARM1, SASS6, SBNO1, SEPTIN1, SF3B3, SFMBT1, SFPQ, SGO1, SH2B3, SH3GL1, SHCBP1, SIGMAR1, SIVA1, SIX1, SKA1, SKA2, SKA3, SLC20A1, SLC25A29, SLC25A44, SLC25A5, SLC26A6, SLC2A8, SLC30A3, SLC7A6OS, SLF1, SLF2, SMAD5, SMARCE1, SMC1A, SMC2, SMC3, SMC4, SMCHD1, SMG1, SMIM3, SNED1, SNRNP200, SNRNP25, SNRNP48, SNRPA, SNRPD1, SNRPE, SNX1, SOD1, SOX13, SP4, SPA17, SPAG5, SPC24, SPC25, SPIN1, SPSB4, SRRM2, SRRT, SRSF10, SSRP1, STARD9, STK35, STK4, STMN1, STMN3, STX17, SUGP2, SUMO2, SUPT16H, SUV39H1, SUZ12, SVIP, SYNE2, TACC3, TAF2, TAF4, TATDN2, TBCD, TCERG1, TCF19, TCOF1, TCP1, TFAM, TFDP1, TFPI, TGOLN2, THEM6, THOC2, THOP1, TIA1, TICRR, TIMELESS, TIMM21, TIPE1, TK1, TMEFF2, TMEM131L, TMEM177, TMEM179, TMEM39B, TMEM41A, TMEM51, TMPO, TMSB15A, TMT1B, TOP2A, TOP3A, TOPBP1, TOR1AIP2, TPGS2, TPI1, TPR, TPRKB, TPX2, TRA2B, TRAF2, TRAIP, TRAP1, TRIM28, TRIM33, TRIM4, TRIM66, TRIM68, TROAP, TSPAN5, TTC19, TTC21B, TTF1, TTI1, TTK, TTLL5, TUBB4B, TUBG1, TYMS, UBB, UBE2C, UBE2I, UBE2O, UBE2T, UBE2V2, UBR7, UFD1, UHRF2, UNC45A, UNG, UPF3B, USP1, USP11, USP28, USP31, USP37, VHL, VPS35, VPS4A, VRK1, WBP11, WDCP, WDHD1, WDR54, WDR62, WDR73, WDR76, WDR82, WNK3, WWC3, XPO7, XRCC1, XRCC2, XRCC3, XRCC5, XTBD1, YEATS2, YEATS4, YLPM1, YPEL1, ZBTB44, ZC3H6, ZCCHC2, ZDHHC14, ZGRF1, ZNF141, ZNF175, ZNF22, ZNF292, ZNF300, ZNF318, ZNF354C, ZNF43, ZNF445, ZNF518A, ZNF519, ZNF638, ZNF730, ZNF92, ZWINT
Column: jci-134-163648-s105.xlsx-Fig1_I-Unnamed_55

Genes (23): DDX23, DRAP1, FARSB, FBXL18, GPRASP2, HJURP, HMGXB4, INPP4A, KAT14, MAP3K14, MT1A, NHP2, PIK3R3, PINLYP, PPP2R5D, PUS3, RRP1B, SGO2, SPECC1L, TTF2, ZMYND19, ZNF326, ZWILCH
Column: jci-134-163648-s105.xlsx-Fig1_I-Triple_Intersection_NAM_and_PN_and_NAM_PN

Genes (23): ARMCX5-GPRASP2, DDX23, DRAP1, FARSB, FBXL18, HJURP, HMGXB4, INPP4A, KAT14, MAP3K14, MT1A, NHP2, PIK3R3, PINLYP, PPP2R5D, PUS3, RRP1B, SGO2, SPECC1L, TTF2, ZMYND19, ZNF326, ZWILCH
Column: jci-134-163648-s105.xlsx-Fig1_I-Unnamed_68

Paper: PMC11645154 (part 4 of 4)
